Source: Rummagene, which extracts columns of genes from supplementary tables. Genes are given as human symbols even where the study used another organism, and not in the table's order.

Genes (22): CSF3 IFNG CCL2 IL6 IL10 EGF VEGFA FLT3LG IFNA2 TGFA IL3 IL2 FGF2 IL4 IL5 IL15 TNF IL7 CCL7 IL9 IL1RN IL13
Column: v1.xml-Table_3-Cytokine

Paper: PMC12704516
